Paper: PMC9340582
Source: Rummagene, which extracts columns of genes from supplementary tables. Genes are given as human symbols even where the study used another organism, and not in the table's order.

Column: fphys-13-905318.nxml--Sites
Caption: **Table 2**  Comparison of the averaged (over subjects) maximal and minimal values of the Holder exponent (h min and h max) in various sites for different groups. The values of the Fisher test (F) and the significance level of the test (p), calculated on the basis of one-way analysis of variance are given for the multiple comparison for the width of the singularity spectraFzF3C3C4P3P4T5T6O2
Genes (5): C3, C4A, CD1A, F3, SLC10A4
